Paper: PMC10243159 (part 1 of 2)
Gene lists read by software from the paper's tables and supplementary files (Rummagene). Names were converted to human gene symbols, whatever the organism studied; row order is not kept.

Column: JCMM-27-1493.nxml--Gene_symbol; JCMM-27-1493.pdf-1-symbol
Caption: nodes and 348 interaction pairs (Figure 5A). Subsequently, we obtained a core module containing **1**  The details of the core immune‐related DEGsIL10RETNTHBS1FGF13LCN2MMP9
Genes (6): FGF13 IL10 LCN2 MMP9 RETN THBS1

Column: JCMM-27-1493-s001.xlsx-Table_S1-Immune-related_genes
Caption: known immune‐related genes from the Immunology Database and Analysis Portal database (ImmPort; https://www.immport.org) (Table **S1**)  Table S1  Click here for additional data file
Genes (1375): A2M ABCC4 ACKR1 ACKR2 ACKR3 ACKR4 ACO1 ACTA1 ACTG1 ACVR1B ACVR1C ACVR2A ACVR2B ACVRL1 ADA2 ADAR ADCYAP1R1 ADIPOQ ADIPOR1 ADIPOR2 ADM ADM2 ADRB1 ADRB2 ADRM1 AEN AGER AGRP AGT AGTR1 AGTR2 AHNAK AIMP1 AKT1 AKT2 AKT3 ALB AMBN AMELX AMH AMHR2 ANGPT1 ANGPT4 ANGPTL1 ANGPTL2 ANGPTL3 ANGPTL4 ANGPTL5 ANGPTL6 ANGPTL7 ANOS1 ANXA6 AP3B1 APLN APLNR APOBEC3A APOBEC3C APOBEC3F APOBEC3G APOBEC3H APOD APOH APOM AQP9 AR ARAF AREG ARG2 ARRB1 ARTN AVP AVPR1A AVPR1B AVPR2 AZGP1 AZU1 B2M BACH2 BCL10 BCL3 BDNF BECN1 BID BIRC5 BLNK BMP1 BMP10 BMP15 BMP2 BMP3 BMP4 BMP5 BMP6 BMP7 BMP8A BMP8B BMPR1A BMPR1B BMPR2 BPHL BPI BPIFA1 BPIFA2 BPIFA3 BPIFB1 BPIFB2 BPIFB3 BPIFB4 BPIFB6 BPIFC BRAF BRD8 BST2 BTC BTK C3 C3AR1 C5 C5AR1 C5AR2 C8G CACYBP CALCA CALCB CALCR CALCRL CALR CAMP CANX CARD11 CASP3 CAT CBL CBLB CBLC CCK CCL1 CCL11 CCL13 CCL14 CCL15 CCL16 CCL17 CCL18 CCL19 CCL2 CCL20 CCL21 CCL22 CCL23 CCL24 CCL25 CCL26 CCL27 CCL28 CCL3 CCL3L1 CCL3L3 CCL4 CCL4L1 CCL4L2 CCL5 CCL7 CCL8 CCN1 CCN2 CCN3 CCR1 CCR10 CCR3 CCR4 CCR5 CCR6 CCR7 CCR8 CCR9 CCRL2 CD14 CD19 CD1A CD1B CD1C CD1D CD1E CD209 CD22 CD244 CD247 CD28 CD320 CD3D CD3E CD3G CD4 CD40 CD40LG CD48 CD70 CD72 CD74 CD79A CD79B CD81 CD86 CD8A CD8B CDC42 CDH1 CDK4 CDNF CELA1 CER1 CETP CGA CGB1 CGB2 CGB3 CGB5 CGB7 CGB8 CHGA CHGB CHIT1 CHP1 CHP2 CHUK CIITA CKLF CLCF1 CLDN4 CLEC11A CLEC4M CMA1 CMKLR1 CMTM1 CMTM2 CMTM3 CMTM4 CMTM5 CMTM6 CMTM7 CMTM8 CNTF CNTFR COLEC10 COLEC12 CORT CR2 CRABP1 CRABP2 CREB1 CRH CRHR1 CRHR2 CRIM1 CRIPTO CRIPTO3 CRLF1 CRLF2 CRLF3 CRP CSF1 CSF1R CSF2 CSF2RA CSF2RB CSF3 CSF3R CSH1 CSH2 CSHL1 CSK CSPG5 CSRP1 CST4 CTF1 CTLA4 CTSB CTSE CTSG CTSL CTSS CX3CL1 CX3CR1 CXCL1 CXCL10 CXCL11 CXCL12 CXCL13 CXCL14 CXCL16 CXCL17 CXCL2 CXCL3 CXCL5 CXCL6 CXCL8 CXCL9 CXCR1 CXCR2 CXCR3 CXCR4 CXCR5 CXCR6 CYBB CYLD CYSLTR1 CYSLTR2 DAXX DCD DCK DDX17 DEFA1 DEFA1B DEFA3 DEFA4 DEFA5 DEFA6 DEFB1 DEFB103A DEFB103B DEFB104A DEFB104B DEFB105A DEFB105B DEFB106A DEFB106B DEFB107A DEFB107B DEFB108B DEFB110 DEFB112 DEFB113 DEFB114 DEFB115 DEFB116 DEFB118 DEFB119 DEFB121 DEFB123 DEFB124 DEFB125 DEFB126 DEFB127 DEFB128 DEFB129 DEFB130A DEFB130B DEFB131A DEFB131B DEFB132 DEFB134 DEFB135 DEFB136 DEFB4A DEFB4B DES DHX58 DKK1 DLL4 DMBT1 DUOX1 DUOX2 EBI3 ECD ECPAS EDN1 EDN2 EDN3 EDNRA EDNRB EED EGF EGFR EIF2AK2 ELANE ELAVL1 ELN ENDOU ENG EPGN EPO EPOR EPPIN ERAP1 ERAP2 EREG ESM1 ESR1 ESR2 ESRRA ESRRB ESRRG F2R F2RL1 FABP12 FABP2 FABP3 FABP4 FABP5 FABP6 FABP7 FABP9 FAM3B FAM3C FAM3D FAS FASLG FCER1G FCGR2B FCGR3A FCGR3B FCGRT FCN2 FGA FGF1 FGF10 FGF11 FGF12 FGF13 FGF14 FGF16 FGF17 FGF18 FGF19 FGF2 FGF20 FGF21 FGF22 FGF23 FGF3 FGF4 FGF5 FGF6 FGF7 FGF8 FGF9 FGFR1 FGFR2 FGFR3 FGFR4 FGFRL1 FGR FIGNL2 FLT1 FLT3 FLT3LG FLT4 FOS FPR1 FPR2 FSHB FSHR FURIN FYN GAL GALP GALR2 GALR3 GAST GBP2 GCG GCGR GDF1 GDF10 GDF11 GDF15 GDF2 GDF3 GDF5 GDF6 GDF7 GDF9 GDNF GFAP GH1 GH2 GHR GHRH GHRHR GHRL GHSR GIP GIPR GKN1 GLP1R GLP2R GMFB GMFG GNAI1 GNLY GNRH1 GNRH2 GNRHR GPER1 GPHA2 GPHB5 GPI GPR17 GPR32 GPR33 GRAP2 GRB2 GREM1 GREM2 GRK2 GRN GRP GSK3B GUCA2A GZMB HAMP HBEGF HCK HCST HDAC1 HDGF HDGFL3 HFE HGF HJV HLA-A HLA-B HLA-C HLA-DMA HLA-DMB HLA-DOA HLA-DOB HLA-DPA1 HLA-DPB1 HLA-DQA1 HLA-DQA2 HLA-DQB1 HLA-DRA HLA-DRB1 HLA-DRB3 HLA-DRB4 HLA-DRB5 HLA-E HLA-F HLA-G HMGB1 HMOX1 HNF4A HNF4G HRAS HRG HSP90AA1 HSP90AB1 HSPA1A HSPA1B HSPA1L HSPA2 HSPA4 HSPA5 HSPA6 HSPA8 HTN1 HTN3 HTR1A HTR3A HTR3B HTR3C HTR3D HTR3E IAPP ICAM1 ICAM2 ICOS IDO1 IFI30 IFIH1 IFITM1 IFNA1 IFNA10 IFNA13 IFNA14 IFNA16 IFNA17 IFNA2 IFNA21 IFNA4 IFNA5 IFNA6 IFNA7 IFNA8 IFNAR1 IFNAR2 IFNB1 IFNE IFNG IFNGR1 IFNGR2 IFNK IFNL1 IFNL2 IFNL3 IFNLR1 IFNW1 IGF1 IGF1R IGF2 IGF2R IGH IGK IGL IKBKB IKBKE IKBKG IL10 IL10RA IL10RB IL11 IL11RA IL12A IL12B IL12RB1 IL12RB2 IL13 IL13RA1 IL13RA2 IL15 IL15RA IL16 IL17A IL17B IL17C IL17D IL17F IL17RA IL17RB IL17RC IL17RD IL17RE IL18 IL18R1 IL18RAP IL19 IL1A IL1B IL1R1 IL1R2 IL1RAP IL1RN IL2 IL20 IL20RA IL20RB IL21 IL21R IL22 IL22RA1 IL22RA2 IL23A IL23R IL24 IL25 IL26 IL27 IL27RA IL2RA IL2RB IL2RG IL3 IL31 IL31RA IL32 IL33 IL33R IL34 IL36A IL36B IL36G IL36R IL36RN IL37 IL38 IL3RA IL4 IL4R IL5 IL5RA IL6 IL6R IL6ST IL7 IL7R IL9 IL9R ILK INHA INHBA INHBB INHBC INHBE INPP5D INS INS-IGF2 INSL3 INSL4 INSL5 INSL6 INSR IREB2 IRF1 IRF3 IRF5 IRF7 IRF9 ISG15 ISG20 ISG20L2 ITGAL ITGAV ITGB2 ITK JAG1 JAG2 JAK1 JAK2 JUN JUND KCNH2 KDR KIR2DL1 KIR2DL2 KIR2DL3 KIR2DL4 KIR2DL5A KIR2DS1 KIR2DS3 KIR2DS4 KIR2DS5 KIR3DL1 KIR3DL2 KIR3DL3 KITLG KL KLKB1 KLRC1 KLRC2 KLRC3 KLRC4 KLRD1 KLRK1 KNG1 KRAS LACRT LALBA LANCL1 LAT LBP LCK LCN1 LCN10 LCN12 LCN15 LCN2 LCN6 LCN8 LCN9 LCNL1 LCP2 LEAP2 LECT2 LEFTY1 LEFTY2 LEP LEPR LGMN LGR4 LGR5 LGR6 LHB LHCGR LIF LIFR LILRB3 LIMS1 LMBR1 LMBR1L LOC102723407 LOC102724971 LPA LRP1 LRSAM1 LTA LTB LTB4R LTB4R2 LTBP1 LTBP2 LTBP3 LTBP4 LTBR LTF LYN LYZ MALT1 MANF MAP2K1 MAP2K2 MAP3K14 MAP3K8 MAPK1 MAPK14 MAPK3 MAPK8 MAPT MARCO MASP1 MASP2 MAVS MBL2 MC1R MC2R MC3R MC4R MCHR1 MCHR2 MDK MET MIA MICA MICB MIF MLN MLNR MMP12 MMP9 MPL MPO MR1 MSR1 MSTN MTNR1A MTNR1B MUC4 MUC5AC MX1 MX2 MYDGF NAMPT NCK1 NCK2 NCOR2 NCR1 NCR2 NCR3 NDP NDRG1 NEDD4 NENF NEO1 NFAT5 NFATC1 NFATC2 NFATC3 NFATC4 NFKB1 NFKBIA NFKBIB NFKBIE NFKBIZ NFYA NFYB NFYC NGF NGFR NLRX1 NMB NMBR NOD1 NOD2 NODAL NOS1 NOS2 NOX1 NOX3 NOX4 NOX5 NPFF NPPA NPPB NPPC NPR1 NPR3 NPY NR0B1 NR0B2 NR1D1 NR1D2 NR1H2 NR1H3 NR1H4 NR1I2 NR1I3 NR2C1 NR2C2 NR2E1 NR2E3 NR2F1 NR2F2 NR2F6 NR3C1 NR3C2 NR4A1 NR4A2 NR4A3 NR5A1 NR5A2 NR6A1 NRAS NRG1 NRG2 NRG3 NRG4 NRP1 NRP2 NRTN NTF3 NTF4 NTS NUDT6 OAS1 OASL OBP2A OBP2B OGFR OGN OLR1 OPRD1 OPRK1 OPRL1 OPRM1 ORM1 ORM2 OSGIN1 OSM OSMR OSTN OXT OXTR PAEP PAK1 PAK2 PAK3 PAK4 PAK5 PAK6 PCSK1 PCSK2 PDCD1 PDF PDGFA PDGFB PDGFC PDGFD PDGFRA PDGFRB PDGFRL PDIA2 PDIA3 PDK1 PDYN PENK PF4 PF4V1 PGC PGF PGLYRP1 PGLYRP2 PGLYRP3 PGLYRP4 PGR PGRMC2 PI15 PI3 PIK3CA PIK3CB PIK3CD PIK3CG PIK3R1 PIK3R2 PIK3R3 PIK3R5 PLA2G2A PLAAT4 PLAU PLAUR PLCG1 PLCG2 PLSCR1 PLTP PLXNA1 PLXNA2 PLXNA3 PLXNA4 PLXNB1 PLXNB2 PLXNB3 PLXNC1 PLXND1 PMCH PML PMP2 PNOC POMC PPARA PPARD PPARG PPBP PPIA PPP3CA PPP3CB PPP3CC PPP3R1 PPP3R2 PPP4C PPY PRDX1 PRDX2 PRF1 PRKCA PRKCB PRKCG PRKCQ PRL PRLH PRLHR PRLR PROC PROCR PROK1 PROK2 PRTN3 PSMB8 PSMC1 PSMC2 PSMC3 PSMC4 PSMC5 PSMC6 PSMD1 PSMD10 PSMD11 PSMD13 PSMD14 PSMD2 PSMD3 PSMD4 PSMD5 PSMD6 PSMD7 PSMD8 PSME1 PSME2 PSME3 PSPN PTAFR PTGDR PTGDR2 PTGDS PTGER1 PTGER2 PTGER3 PTGER4 PTGFR PTGS2 PTH PTH1R PTH2 PTH2R PTHLH PTK2 PTK2B PTN PTPN11 PTPN6 PTPRC PTX3 PYY QRFP R3HDML RABEP1 RABEP2 RAC1 RAC2 RAC3 RAET1E RAET1G RAET1L RAF1 RARA RARB RARG RASGRP1 RASGRP3 RBP1 RBP2 RBP4 RBP5 RBP7 REG1A REG3G RELA RELB RETN RETNLB RFX5 RFXANK RFXAP RHOA RIGI RLN1 RLN2 RLN3 RNASE2 RNASE3 RNASE7 RNASEL ROBO1 ROBO2 ROBO3 RORA RORB RORC RSAD2 RXFP1 RXFP2 RXFP3 RXRA RXRB RXRG S100A1 S100A10 S100A11 S100A12 S100A13 S100A14 S100A16 S100A2 S100A3 S100A5 S100A6 S100A7 S100A7A S100A8 S100A9 S100B S100G S100P S100Z S1PR1 S1PR2 SAA1 SAA2 SBDS SCG2 SCGB3A1 SCT SCTR SDC1 SDC2 SDC3 SDC4 SECTM1 SEM1 SEMA3A SEMA3B SEMA3C SEMA3D SEMA3E SEMA3F SEMA3G SEMA4A SEMA4B SEMA4C SEMA4D SEMA4F SEMA4G SEMA5A SEMA5B SEMA6A SEMA6B SEMA6C SEMA6D SEMA7A SEMG1 SEMG2 SEPTIN7 SERPINA3 SERPIND1 SFTPA1 SFTPA2 SFTPD SH2D1A SH2D1B SH3BP2 SHC1 SHC2 SHC3 SHC4 SKIC2 SLC10A2 SLC11A1 SLC22A17 SLC29A3 SLC40A1 SLIT1 SLIT2 SLPI SLURP1 SOCS1 SOCS3 SOD1 SORT1 SOS1 SOS2 SP1 SPAG11A SPAG11B SPINK5 SPP1 SRC SST SSTR1 SSTR2 SSTR5 STAB2 STAT1 STAT3 STC1 STC2 STING1 SYK SYTL1 TAC1 TACR1 TAFA1 TAFA2 TAFA3 TAFA4 TAFA5 TANK TAP1 TAP2 TAPBP TAPBPL TBK1 TCF7L2 TCHHL1 TEC TEK TFR2 TFRC TG TGFA TGFB1 TGFB2 TGFB3 TGFBR1 TGFBR2 TGFBR3 THBS1 THPO THRA THRB TIE1 TINAGL1 TK2 TKFC TLR1 TLR2 TLR3 TLR4 TLR7 TLR8 TMPRSS6 TMSB10 TMSB15A TMSB15B TMSB4X TMSB4Y TNC TNF TNFAIP3 TNFRSF10A TNFRSF10B TNFRSF10C TNFRSF10D TNFRSF11A TNFRSF11B TNFRSF12A TNFRSF13B TNFRSF13C TNFRSF14 TNFRSF17 TNFRSF18 TNFRSF19 TNFRSF1A TNFRSF1B TNFRSF21 TNFRSF25 TNFRSF4 TNFRSF6B TNFRSF8 TNFRSF9 TNFSF10 TNFSF11 TNFSF12 TNFSF13 TNFSF13B TNFSF14 TNFSF15 TNFSF18 TNFSF4 TNFSF8 TNFSF9 TOR2A TPM2 TPT1 TRAF3 TRH TRHR TRIM22 TRIM27 TRIM5 TRPC4AP TSHB TSHR TSLP TUBB3 TXK TXLNA TYK2 TYMP TYROBP UBR1 UBXN1 UCN UCN2 UCN3 ULBP1 ULBP2 ULBP3 UMODL1 UNC93B1 UTS2 UTS2B VAV1 VAV2 VAV3 VCAM1 VDR VEGFA VEGFB VEGFC VEGFD VGF VIM VIP VIPR1 VIPR2 VTN WFDC2 WFIKKN1 WNT5A XCL1 XCL2 XCR1 ZAP70 ZC3HAV1 ZC3HAV1L ZYX

Column: JCMM-27-1493-s001.xlsx-Sheet1-Unnamed_0
Caption: known immune‐related genes from the Immunology Database and Analysis Portal database (ImmPort; https://www.immport.org) (Table **S1**)  Table S1  Click here for additional data file
Genes (112): ACVR1B ADM AHNAK AKT3 ARRB1 BACH2 BLNK BRAF C3AR1 CAMP CBLB CCL4 CCL5 CCR3 CCR7 CD247 CD28 CD3D CD3E CD3G CD81 CD8A CIITA CKLF CSF2RA CX3CR1 CYBB EDNRB ELANE FCER1G FGF13 FLT3LG FYN GNLY GZMB HCK HGF HLA-DMA HLA-DMB HLA-DPA1 HLA-DPB1 IFIH1 IFNGR1 IL10 IL10RB IL12RB1 IL18R1 IL18RAP IL1R1 IL1R2 IL1RN IL27RA IL2RB IL32 IL4R IL7R ITGAL ITK JAK1 JAK2 KLRC3 KLRD1 LAT LCK LCN2 LTB4R LTF MAPK14 MARCO MMP9 MPO NCOR2 NFATC2 NFATC3 NR1D2 NR3C2 ORM1 OSM PGLYRP1 PLSCR1 PRF1 PRKCQ PTGDR PTGER4 RASGRP1 RETN RNASE2 RNASE3 RORA RSAD2 S100A12 S100A6 S100A8 S100P SEMA4A SH2D1A SH2D1B SLC11A1 SOCS3 SORT1 SOS2 STAT1 TGFA TGFBR3 THBS1 TLR8 TNFRSF25 TNFSF13B TRAF3 TXK XCL1 ZAP70

Column: JCMM-27-1493-s001.xlsx-Sheet1-Gene_symbol
Caption: known immune‐related genes from the Immunology Database and Analysis Portal database (ImmPort; https://www.immport.org) (Table **S1**)  Table S1  Click here for additional data file
Genes (2015): ABCA13 ABCC4 ABCE1 ABCG1 ABHD2 ABI2 ABLIM1 ABTB1 ABTB2 ABTB3 ACAA1 ACADM ACADSB ACAP1 ACO1 ACP1 ACP6 ACSL1 ACSL3 ACSL4 ACSL5 ACSL6 ACTB ACTC1 ACTL6A ACTN1 ACTR1A ACTR2 ACVR1B ADA ADA2 ADAM19 ADAM28 ADAM8 ADAM9 ADCY9 ADGRE1 ADGRG1 ADGRG3 ADK ADM ADRB2 AFF3 AFG2A AFG3L2 AGAP1 AGAP4 AGBL3 AGFG1 AGK AGMAT AGO4 AGPAT2 AGPAT5 AGTPBP1 AGTRAP AHCYL2 AHNAK AIDA AIRIM AJM1 AK3 AK5 AKAP1 AKAP11 AKAP12 AKAP7 AKIRIN2 AKR1A1 AKR1B1 AKR1C1 AKR1C3 AKT3 ALDH18A1 ALDH1A1 ALDH5A1 ALDH6A1 ALDOA ALG13 ALKBH8 ALMS1 ALOX5 ALOX5AP ALPL AMIGO2 ANAPC5 ANGPT1 ANK3 ANKH ANKIB1 ANKMY2 ANKRD22 ANKRD36 ANKRD36B ANKRD46 ANKS1B ANO10 ANP32B ANXA2R ANXA3 AP1S2 AP5B1 AP5M1 APEX1 APLP2 APMAP APOBEC3G APOBR APOL3 AQP3 AREG ARFGEF2 ARG1 ARHGAP5 ARHGDIA ARID1B ARL1 ARL11 ARL14EP ARL2 ARL4C ARL8A ARLN ARMC1 ARMH1 ARRB1 ARRB2 ASF1A ASIC2 ASPH ATIC ATMIN ATOSB ATP11A ATP11B ATP13A4 ATP1B1 ATP2C2 ATP6V0D1 ATP6V0E2 ATP6V1C1 ATP8A1 ATP8B2 ATP9A ATR AUTS2 AZU1 B2M B3GALNT2 B3GALT2 B3GNT5 B3GNT8 B4GALT5 BACE2 BACH2 BAG5 BANK1 BATF BBS10 BBS2 BBX BCCIP BCL11A BCL11B BCL2 BCL2A1 BCL6 BCL9L BCOR BEND2 BEX2 BEX3 BICDL1 BIN1 BIRC3 BIVM BLNK BLTP3A BMX BRAF BRD7 BRI3BP BRIX1 BSG BST1 BTBD19 BTN3A1 BTN3A2 BTN3A3 BUB3 BZW2 C12orf57 C12orf75 C14orf180 C19orf12 C1RL C1orf162 C1orf174 C21orf58 C3AR1 C4BPA C5orf24 CA2 CA4 CAAP1 CAB39 CACYBP CALHM6 CAMK2D CAMK4 CAMP CAND1 CAPG CAPN3 CAPRIN2 CARD16 CARD6 CARNMT1 CARS1 CASP4 CASP8AP2 CAVIN2 CBFA2T2 CBLB CBS CBX5 CCAR1 CCDC14 CCDC50 CCDC7 CCDC71L CCDC88A CCDC88C CCDC92 CCL4 CCL5 CCND2 CCNJL CCR2 CCR3 CCR7 CCSER2 CCT2 CCT4 CCT6A CD14 CD160 CD163 CD164 CD177 CD2 CD226 CD24 CD244 CD247 CD27 CD28 CD2AP CD300A CD37 CD3D CD3E CD3G CD40LG CD44 CD47 CD52 CD55 CD58 CD59 CD6 CD63 CD69 CD7 CD79A CD81 CD82 CD86 CD8A CD9 CD96 CDA CDADC1 CDC14A CDC14B CDC16 CDC25B CDC42EP3 CDK5RAP2 CDK6 CDKAL1 CDKN1C CDKN2D CEACAM1 CEACAM3 CEACAM4 CEACAM6 CEACAM8 CEBPA CEBPD CENATAC CENPK CENPL CEP104 CEP126 CEP20 CEP290 CEP41 CEP63 CEP76 CEP78 CEP85L CEP95 CFAP97 CFLAR CGAS CHCHD7 CHD4 CHD9 CHIC1 CHMP4B CHMP7 CHP1 CHST11 CHST15 CHST7 CHSY1 CIITA CKAP4 CKAP5 CKLF CLC CLCN3 CLEC2D CLEC4D CLEC4E CLEC5A CLIC5 CLIP4 CLNS1A CLOCK CMC1 CMPK1 CMPK2 CMSS1 CMTR2 CNIH4 CNOT6L CNOT7 CNST CNTRL COA6 COA7 COL10A1 COPE CORO1A COX11 COX20 CPA3 CPD CPED1 CPOX CPSF6 CPVL CR1 CREBL2 CREBZF CREM CRIPT CRISP2 CRISP3 CROT CRTAM CRTAP CRY1 CRYZ CSE1L CSF1R CSF2RA CSGALNACT2 CSNK1D CSNK1E CSPP1 CSRNP1 CST7 CTCF CTNNA1 CTSB CTSC CTSD CTSO CTSW CUL4A CUL5 CUL7 CUTA CX3CR1 CXCL16 CXCR1 CXCR3 CXXC5 CYB561 CYBA CYBB CYCS CYP1B1 CYP4F2 CYP4V2 CYSLTR1 CYSTM1 CYTH4 DACH1 DAPK1 DBT DCAF13 DCAF16 DCBLD2 DCK DCTD DCUN1D4 DDAH2 DDHD1 DDHD2 DDX17 DDX18 DDX20 DDX24 DDX28 DDX3X DDX60 DEFA4 DEGS1 DENND3 DENND4C DGAT1 DGAT2 DGLUCY DHCR7 DHRS13 DHRS9 DHX9 DIMT1 DIP2A DIPK1A DKK2 DLG1 DLL1 DMAC2L DNAJA3 DNAJC10 DNAJC24 DNAJC5 DNAJC9 DNMT1 DNTTIP1 DOCK10 DOCK4 DOCK9 DPEP2 DPP4 DPY19L1 DPY19L3 DPY19L4 DPYSL2 DRC1 DRD4 DSE DSTN DTD1 DTD2 DTX3 DUSP1 DUSP19 DUSP7 DUT DYNC1H1 DYRK2 DYSF DZIP3 E2F2 EBAG9 EBF1 EBLN2 ECE1 ECHDC3 ECI2 EDNRB EEA1 EFHC1 EFL1 EGR1 EHBP1L1 EHD1 EHMT2 EID1 EID2 EID2B EIF1AX EIF2A EIF3A EIF3C EIF3E EIF3H EIF3M EIF4B EIF4E3 EIF4G3 EIF5B ELANE ELAPOR1 ELK4 ELOVL6 ELP1 ELP2 ELP3 EMB ENO1 ENOPH1 ENOSF1 ENPP5 ENSA ENTPD1 ENTPD7 EOMES EPB41 EPHA4 EPRS1 EPSTI1 ERAP1 ERAP2 ERI1 ERLIN1 ERMP1 ERN2 ESCO1 ESF1 ESYT1 ESYT2 ETAA1 ETS1 ETS2 EVL EXOC6 EXOSC2 EXOSC4 EXOSC8 EXOSC9 F5 FAABTP FAHD1 FAM110B FAM111A FAM117B FAM135A FAM162A FAM169A FAM20A FAM20C FAM216A FAM220A FAM221A FAM3C FAM43A FAM53B FAM76A FANCF FAR1 FARSB FASTKD1 FBL FBXL14 FBXL16 FBXO21 FBXO22 FBXW2 FCAR FCER1A FCER1G FCGR2C FCMR FCN1 FCRL3 FCRL5 FECH FEM1C FES FEZ1 FFAR2 FGD3 FGD4 FGF13 FGFBP2 FHIP1B FHL1 FIGNL1 FKBP3 FKBP5 FLII FLOT1 FLOT2 FLT3LG FLVCR1 FNBP4 FOLR3 FOSL2 FOXN3 FOXP1 FPR1 FPR2 FRMD3 FRMD4B FTO FUBP1 FUNDC1 FUT7 FUT8 FXN FYN FZD4 FZD5 G0S2 G3BP1 GABARAPL1 GABPB2 GADD45A GADD45B GALM GALNT2 GAPDH GART GAS7 GATA1 GATA2 GATA3 GATC GATM GBP1 GBP3 GBP5 GCLC GCLM GCSAM GEMIN2 GFM1 GGTA1 GIMAP1 GIMAP2 GIMAP6 GIMAP7 GJB6 GK GK3 GK5 GKAP1 GLG1 GLIPR2 GLMN GLO1 GLS GLUL GLYR1 GM2A GMPR2 GNB2 GNG11 GNG2 GNLY GNPDA2 GNPTAB GNS GOLGA8A GOLPH3L GOPC GORAB GORASP1 GPALPP1 GPATCH4 GPCPD1 GPN1 GPR146 GPR157 GPR160 GPR171 GPR18 GPR183 GPR34 GPR82 GPR84 GPRASP1 GPRIN3 GPSM3 GRAMD1A GRAMD1C GRB10 GRINA GRK3 GRK6 GRN GSE1 GSPT1 GSPT2 GTF2H3 GTPBP8 GYG1 GZMA GZMB GZMH GZMK H2AJ H3C2 HACD2 HACD3 HADH HAPSTR1 HAUS3 HAUS6 HCK HDAC4 HDAC9 HDC HEATR1 HEATR6 HEG1 HELLS HEMGN HERC5 HFE HGF HIBADH HINT1 HIP1 HIPK2 HIPK3 HIVEP3 HK3 HLA-DMA HLA-DMB HLA-DOB HLA-DPA1 HLA-DPB1 HLA-G HLTF HLX HMG20A HMGB2 HMGN3 HMGN4 HNRNPA3 HNRNPC HNRNPDL HNRNPR HOPX HOXB2 HP HPGD HPR HSF2 HSPH1 HTATSF1 HVCN1 HYCC1 HYCC2 IARS1 ICAM2 ICE1 ICE2 IDH2 IDI1 IER3 IFFO2 IFIH1 IFIT1 IFIT2 IFIT3 IFIT5 IFITM2 IFNAR1 IFNGR1 IFNLR1 IFT74 IFT80 IGIP IGSF1 IKZF2 IKZF3 IL10 IL10RB IL11RA IL12RB1 IL15 IL17RA IL18R1 IL18RAP IL1R1 IL1R2 IL1RAP IL1RN IL27RA IL2RB IL32 IL4R IL7R ILF3 IMP3 IMPACT IMPDH2 INPP4B INPP5B INPP5F INSC INTS13 IPO5 IPO7 IQSEC1 IRAG1 IRAK1BP1 IRAK3 IRF2BP2 IRGQ ISL2 ISOC1 ITGA4 ITGA7 ITGAL ITGAM ITGB2 ITGB3BP ITGB8 ITIH5 ITK ITM2A ITPKB ITPR1 IVNS1ABP IZUMO1 JADE2 JAK1 JAK2 JAK3 JCHAIN JMJD6 JMY JPT1 KANSL2 KARS1 KAT6B KATNBL1 KBTBD2 KBTBD6 KBTBD7 KCNA3 KCNE1 KCNH7 KCNJ15 KCTD15 KDM2B KDSR KIAA0040 KIAA1143 KICS2 KIF1B KIF21A KIF3A KIF3C KIZ KL KLF11 KLF12 KLF5 KLF6 KLF7 KLHL11 KLHL14 KLHL2 KLHL36 KLRB1 KLRC3 KLRD1 KLRF1 KMT2A KPNA5 KRABD4 KREMEN1 KRIT1 LACTB LACTB2 LAMP1 LAMTOR5 LANCL1 LARP1 LARS1 LAT LAX1 LBH LCK LCN2 LCORL LDHA LDHB LEF1 LEPR LEPROTL1 LFNG LGALS1 LGALS2 LGALS8 LILRA2 LILRA3 LILRA5 LILRA6 LILRB1 LILRB4 LIMA1 LIMD1 LIMK2 LIN7A LIN9 LINS1 LIPT1 LMAN1 LMAN2 LMNB1 LMTK2 LPAR5 LPAR6 LPCAT3 LPIN1 LRATD2 LRBA LRG1 LRIG1 LRIG2 LRP5 LRPPRC LRRC17 LRRC37A2 LRRC58 LRRC8D LRRFIP2 LRRN1 LRRN3 LSG1 LSR LTB4R LTF LTN1 LUC7L3 LY9 LYAR LYPLAL1 LYRM2 LYRM7 LYSMD2 LZTFL1 MAF MAFG MAGED1 MAGEF1 MAGEH1 MAK16 MAL MAML2 MAN1A2 MAN1C1 MAN2A1 MANEA MANSC1 MAP2K6 MAP3K4 MAP3K7CL MAP4K1 MAP4K4 MAP9 MAPK14 MAPKBP1 MAPRE1 MARCKS MARCO MBLAC2 MBNL2 MBNL3 MBOAT2 MCCC1 MCCC2 MCEMP1 MCL1 MCOLN1 MCOLN2 MCTP2 MCUB MCUR1 MDC1 MDFIC MDH2 MDM2 MDN1 MEF2A MEF2C METAP1 METAP2 METRNL METTL17 METTL18 METTL8 METTL9 MEX3C MFHAS1 MFNG MFSD8 MGAM MGAT5 MGST1 MICAL1 MIDEAS MIEF1 MIGA1 MILR1 MINPP1 MIS18BP1 MKNK1 MLC1 MLH3 MLLT1 MLLT3 MLLT6 MMD MMP25 MMP8 MMP9 MORF4L2 MPHOSPH10 MPHOSPH9 MPO MPP1 MPPE1 MPV17L MPZL1 MRE11 MRI1 MROH2B MRPL1 MRPL19 MRPL3 MRPL32 MRPL35 MRPL42 MRPL57 MRPL9 MRPS18B MRPS27 MRPS30 MRPS33 MRPS35 MRPS6 MS4A1 MS4A4A MS4A7 MSANTD2 MSH2 MSI2 MSL3 MSRA MSRB1 MT2A MTA1 MTERF3 MTF1 MTIF2 MTLN MTMR1 MTMR12 MTR MTREX MTRFR MTSS1 MTX1 MTX3 MVP MXD1 MXD3 MYBL1 MYCBP2 MYCL MYEF2 MYL4 MYO7A MYO9A MZT1 N4BP2L1 NAA15 NAA25 NAA40 NAAA NABP1 NADK NADK2 NAE1 NAIP NAMPT NAP1L1 NAP1L2 NAP1L3 NAP1L4 NARF NARS1 NATD1 NBDY NBEAL2 NCAM1 NCBP2 NCF4 NCOR2 NDC1 NDST2 NEK1 NELL2 NEMP1 NEXN NFATC2 NFATC2IP NFATC3 NFE2 NFX1 NFXL1 NHLRC2 NHP2 NHS NIBAN2 NIBAN3 NID1 NIFK NIPAL3 NIT1 NKTR NKX3-1 NLRC3 NLRC4 NLRP12 NLRP3 NME8 NMT2 NNT NOA1 NOC3L NOG NOL11 NOL8 NOL9 NOLC1 NOM1 NOP14 NOP2 NOP58 NPIPA1 NPM1 NQO2 NR1D2 NR1H2 NR2C1 NR2E1 NR3C2 NRIP1 NRROS NRXN3 NSA2 NSMCE3 NSMCE4A NSUN6 NSUN7 NT5DC1 NT5E NTN3 NTNG2 NUCKS1 NUCLEOLIN NUDT21 NUDT3 NUDT9 NUFIP1 NUP107 NUP160 NUP205 NUP210 NUP35 NUP43 NUP54 NUP98 OAS2 OFD1 OGFOD1 OGFRL1 OLA1 OLAH OLFM4 OLIG1 OLR1 OPLAH OPTN ORAI2 ORM1 OS9 OSBPL10 OSBPL1A OSBPL3 OSBPL7 OSBPL9 OSCAR OSGEPL1 OSM OTUD4 OTULINL OXCT1 OXNAD1 P2RX1 P2RX5 P2RX7 P2RY10 P2RY12 P2RY14 P2RY8 P4HB PABIR2 PADI2 PADI4 PAG1 PAIP1 PAK1IP1 PALLD PAQR3 PAQR8 PARD6B PARP1 PARP12 PASK PATJ PATZ1 PAX5 PCDH9 PCED1B PCGF5 PCMT1 PCMTD2 PCNX1 PCNX2 PCYOX1 PCYT1A PDCD7 PDE6D PDLIM1 PDLIM7 PDP1 PDSS1 PDXK PDZD8 PEA15 PEBP1 PEF1 PERP PET100 PET117 PEX1 PEX11G PEX3 PF4V1 PFAS PFDN4 PFKFB2 PFKFB3 PFKP PFN1 PGD PGK1 PGLYRP1 PGRMC2 PGS1 PHC1 PHC2 PHF10 PHF14 PHF21A PHF21B PHLDB2 PHTF1 PHTF2 PICALM PID1 PIGW PIGX PIK3AP1 PIK3CG PIK3IP1 PIK3R1 PIM3 PIP4K2B PITPNC1 PJA1 PKM PKN2 PLA2G12A PLAAT3 PLAAT4 PLB1 PLBD1 PLCB1 PLCXD2 PLEKHA1 PLIN3 PLIN5 PLK3 PLP2 PLPPR2 PLSCR1 PLSCR2 PM20D1 PMAIP1 PMS1 PMVK PNCK PNMA1 POFUT4 POGLUT1 POLDIP3 POLE3 POLR1B POP5 POR POU2AF1 POU2F2 PPAT PPIL3 PPM1K PPM1L PPP1CC PPP1R14B PPP1R16B PPP1R3B PPP1R3D PPP1R3E PPP3CC PPP4R2 PPTC7 PRAG1 PRDM2 PRDM5 PRDX5 PREPL PRF1 PRIM2 PRKACB PRKAG2 PRKAR1A PRKCD PRKCH PRKCQ PRP4K PRPF39 PRPS1 PRR5L PRRG4 PRSS23 PRSS33 PRUNE2 PRXL2A PSEN1 PSENEN PSIP1 PSMA5 PSMG4 PSPH PSTPIP2 PTCD3 PTCH1 PTEN PTER PTGDR PTGDR2 PTGER4 PTGES PTMA PTP4A1 PTP4A2 PTPN4 PTPRCAP PTX3 PURA PVRIG PWP1 PYGL PYHIN1 PYROXD1 QSER1 QSOX1 R3HDM1 R3HDM4 RAB11FIP3 RAB1A RAB20 RAB24 RAB27A RAB27B RAB30 RAB31 RAB32 RAB3D RAB43 RAB5A RABAC1 RABGAP1L RAC2 RAD17 RALB RALGAPA2 RAP2A RAPH1 RASA3 RASAL1 RASGRF2 RASGRP1 RASGRP4 RASSF5 RBBP4 RBBP7 RBL1 RBM26 RBM47 RBMS1 RCAN3 RCN2 RDH13 RECK RELL1 REPS1 RETN REXO2 RFTN1 RFX5 RFX7 RFXAP RGCC RGL4 RGS1 RGS10 RGS14 RHNO1 RHOA RHOBTB3 RHOF RHOG RHOH RHOQ RHOU RIMKLB RIN3 RINT1 RIOK3 RIT1 RLIG1 RLIM RNASE2 RNASE3 RNASEH2B RNASEL RNF10 RNF125 RNF126 RNF141 RNF144A RNF145 RNF146 RNF24 RNMT ROMO1 ROPN1L RORA RPA1 RPAP3 RPL12 RPL15 RPL22 RPL31 RPL35A RPS6KA1 RPS6KA5 RPTOR RPUSD4 RRAS2 RRN3 RRP15 RRP1B RSAD2 RSBN1L RSL1D1 RTKN2 RTL3 RTL6 RTN1 RTP4 RUFY3 RUNX2 RUNX3 RUVBL1 S100A12 S100A6 S100A8 S100P S1PR5 SACS SAMD3 SAMSN1 SARDH SATB1 SAV1 SBK1 SBNO2 SCAI SCAMP1 SCAND1 SCML4 SCRN1 SDAD1 SDHAF3 SDHC SEC22C SEH1L SELENOH SELENOO SELPLG SEMA4A SERBP1 SERPINA1 SERPINB1 SESN2 SESN3 SETD6 SETDB2 SF3B1 SFMBT2 SFXN1 SGK1 SH2D1A SH2D1B SH2D2A SH3BP5 SH3GLB1 SH3YL1 SHLD2 SIDT1 SIGLEC10 SIGLEC5 SIGLEC9 SIPA1 SIPA1L2 SIRPA SIRPG SIRT1 SKA2 SKAP1 SKAP2 SKIC3 SLA SLA2 SLAIN1 SLAIN2 SLAMF7 SLC11A1 SLC12A2 SLC12A9 SLC14A1 SLC16A7 SLC18B1 SLC1A3 SLC22A15 SLC22A23 SLC22A4 SLC25A36 SLC25A37 SLC25A40 SLC25A43 SLC25A45 SLC25A46 SLC26A8 SLC29A1 SLC2A3 SLC35A3 SLC35D1 SLC36A1 SLC36A4 SLC37A3 SLC38A1 SLC39A10 SLC39A6 SLC4A7 SLC51A SLC5A3 SLC66A3 SLC6A6 SLC7A6 SLC9A2 SLC9D1 SLCO4C1 SLFN13 SLFN5 SMAD3 SMAD5 SMAD7 SMARCA4 SMARCAD1 SMC3 SMCHD1 SMIM30 SMN1 SMPD3 SNRPA1 SNRPD2 SNX1 SNX20 SNX25 SNX3 SNX5 SOCS3 SORT1 SOS1 SOS2 SOX12 SOX4 SOX9 SP4 SPAG16 SPARC SPATS2 SPECC1 SPEN SPIDR SPIN4 SPOCK2 SPOUT1 SPP1 SPRED2 SPTLC2 SPX SRA1 SRGAP2C SRGN SRP72 SRPK1 SRPRB SRSF10 SRSF11 SRSF6 SRSF7 SRSF8 SSB SSBP2 SSBP3 SSBP4 SSPN ST3GAL4 ST3GAL5 ST3GAL6 ST6GAL1 ST6GALNAC3 ST6GALNAC5 STAB1 STAT1 STAT3 STAT4 STAT5B STEAP4 STK17B STK3 STK38 STK39 STMN3 STOM STRBP STX11 STX3 STXBP2 STYX SUCLG2 SUGT1 SULT1B1 SUMF2 SUN1 SUPV3L1 SYNCRIP SYNE1 SYNJ1 SYNJ2 SYTL2 TACR1 TADA1 TAF3 TAF4 TAGAP TARDBP TARS3 TASOR2 TBC1D31 TBC1D32 TBC1D4 TBC1D8 TBC1D8B TBC1D9 TBX21 TC2N TCAIM TCEA1 TCEA3 TCEAL1 TCERG1 TCF3 TCF4 TCL1A TCN1 TCOF1 TDRD3 TDRD9 TESC TESPA1 TFB1M TFB2M TFDP1 TFF3 TGFA TGFBR3 TGIF1 TGS1 THAP11 THBS1 THEM4 THEMIS THEMIS2 THUMPD1 TIA1 TIAM1 TIGD3 TIMM21 TIMM9 TIMP1 TLE1 TLE3 TLR10 TLR4 TLR5 TLR7 TLR8 TM7SF3 TMA16 TMC8 TMCC1 TMED8 TMEM106B TMEM116 TMEM120A TMEM121 TMEM132A TMEM134 TMEM138 TMEM14A TMEM161B TMEM165 TMEM174 TMEM181 TMEM185B TMEM204 TMEM209 TMEM243 TMEM245 TMEM260 TMEM263 TMEM267 TMEM273 TMEM45B TMEM50B TMEM87B TMEM88 TMF1 TMOD2 TMT1A TMT1B TMTC1 TNFAIP2 TNFAIP6 TNFRSF10C TNFRSF10D TNFRSF17 TNFRSF25 TNFSF13B TNIK TNRC6C TOGARAM1 TOMM20 TOMM5 TOMM70 TOP6BL TOX TP53 TP53I11 TP53I3 TPD52 TPM4 TPP2 TRA2A TRABD2A TRAF3 TRAF5 TRAK2 TRANK1 TRAT1 TREML2 TRERF1 TRIB1 TRIB2 TRIM24 TRIM25 TRIM26 TRIM44 TRIM59 TRIO TRIP11 TRIQK TRMT11 TRMT13 TRMT61B TRPM7 TRPS1 TRUB1 TSC22D1 TSC22D3 TSHZ1 TSLIG3B TSN TSPAN13 TSPAN18 TSPAN3 TSPAN32 TSPO TTC17 TTC19 TTC22 TTC39B TTC39C TTC5 TTC9 TTN TTYH2 TUBA4A TUBB1 TUBE1 TULP4 TWF1 TXK TXLNG TXN TXNDC16 TYMP TYW3 UBA2 UBALD2 UBAP1 UBAP2 UBASH3A UBE2H UBE2I UBE2J1 UBE2Q2 UBTF UFM1 UGCG UHMK1 UHRF2 ULK2 UNG UPF3A UPP1 URI1 USB1 USP10 USP14 USP16 USP28 USP36 USP45 USPL1 UTP23 UTP25 UTP3 UTP4 UTRN UTS2 UXS1 VAMP3 VAPA VCAN VEZT VMA22 VNN1 VPS13A VPS13C VPS37A VPS9D1 VSIG1 WDFY1 WDFY3 WDR1 WDR11 WDR36 WDR7 WDR75 WEE1 WIPI1 WNK1 WSB1 WWP1 XAF1 XCL1 XPNPEP3 XPO7 XYLT1 YEATS2 YES1 YIPF1 YKT6 YLPM1 YME1L1 YOD1 YPEL1 YWHAZ YY1 ZAP70 ZBTB1 ZBTB11 ZBTB2 ZBTB21 ZBTB38 ZBTB4 ZBTB41 ZC2HC1A ZC3H12D ZC3H14 ZC3H3 ZC3H8 ZCCHC2 ZCCHC4 ZCCHC7 ZDHHC19 ZDHHC2 ZDHHC20 ZDHHC21 ZDHHC3 ZFAND1 ZFHX3 ZFP36L2 ZFP62 ZFP90 ZHX1 ZMAT1 ZMAT3 ZMYND11 ZNF121 ZNF124 ZNF146 ZNF195 ZNF22 ZNF23 ZNF253 ZNF254 ZNF260 ZNF268 ZNF281 ZNF302 ZNF319 ZNF32 ZNF320 ZNF362 ZNF367 ZNF382 ZNF395 ZNF404 ZNF420 ZNF438 ZNF439 ZNF441 ZNF467 ZNF468 ZNF512 ZNF529 ZNF548 ZNF550 ZNF559 ZNF567 ZNF571 ZNF573 ZNF600 ZNF652 ZNF664 ZNF703 ZNF736 ZNF786 ZNF787 ZNF800 ZNF827 ZNF83 ZNF84 ZNF85 ZNF91 ZNF92 ZNF93 ZNHIT6 ZRANB2 ZSCAN29 ZXDB ZYX ZZZ3
